Gene lists read by software from the paper's tables and supplementary files (Rummagene). Names were converted to human gene symbols, whatever the organism studied; row order is not kept.

Genes (9): AIFM1, AK4, COX4I1, CYBA, DLST, NDUFAB1, NDUFAF1, PRDM16, SDHA
Column: ADVS-9999-e77551-s003.xlsx-Sheet1-Unnamed_1; ADVS-13-e77551-s001.xlsx-Sheet1-Unnamed_1

Genes (9): COX15, IDH3G, IMMP2L, NDUFA2, NDUFAF4, NFATC4, SDHC, SLC25A23, SPHK2
Column: ADVS-9999-e77551-s003.xlsx-Sheet1-Unnamed_2; ADVS-13-e77551-s001.xlsx-Sheet1-Unnamed_2

Genes (7): AK4, COX10, NDUFS4, PDHA1, PNPT1, SDHD, TFAM
Column: ADVS-9999-e77551-s003.xlsx-Sheet1-Unnamed_3; ADVS-13-e77551-s001.xlsx-Sheet1-Unnamed_3

Genes (6): CHCHD7, FASTKD3, NDUFA5, NNT, SDHB, TREX1
Column: ADVS-9999-e77551-s003.xlsx-Sheet1-Unnamed_4; ADVS-13-e77551-s001.xlsx-Sheet1-Unnamed_4

Genes (6): AARS2, CISD1, DLD, SDHA, SDHAF2, SLC25A13
Column: ADVS-9999-e77551-s003.xlsx-Sheet1-Unnamed_5; ADVS-13-e77551-s001.xlsx-Sheet1-Unnamed_5

Genes (5): CHCHD4, FASTKD4, MDH2, NDUFS2, NOA1
Column: ADVS-9999-e77551-s003.xlsx-Sheet1-Unnamed_6; ADVS-13-e77551-s001.xlsx-Sheet1-Unnamed_6

Genes (5): NDUFV1, OGDH, PIK3CA, PTPMT1, SAMM50
Column: ADVS-9999-e77551-s003.xlsx-Sheet1-Unnamed_7; ADVS-13-e77551-s001.xlsx-Sheet1-Unnamed_7

Genes (5): COQ10A, IMMP1L, NDUFV1, NOS2, SDHC
Column: ADVS-9999-e77551-s003.xlsx-Sheet1-Unnamed_8; ADVS-13-e77551-s001.xlsx-Sheet1-Unnamed_8

Paper: PMC13554370
